Paper: PMC8534801
Gene lists read by software from the paper's tables and supplementary files (Rummagene). Names were converted to human gene symbols, whatever the organism studied; row order is not kept.

Column: cells-10-02765.nxml--Nearest_Gene_Symbol
Caption: grade GBMs. To make things more comparable to gene expression, we selected 27 regions (**Table 1**)  The list of 27 differentially methylated genes located up to 1500 bp upstream of transcription start site (TSS), 5′UTR, 1st Exon, 3′UTR to their closest genesNIPAL1C12orf34BMS1C17orf57SLC10A4ZNF485SLC16A12VSTM2AADH1BFOXC1PECAM1WDR36BDNFHOOK1EOMESSNPHGDF7HLA-ACELSR1PTGDRDOCK2OR8A1C1orf172MIR886NCRNA00028
Genes (23): ADH1B BDNF BMS1 CELSR1 DOCK2 EFCAB13 EOMES FAM222A FOXC1 GDF7 HLA-A HOOK1 KDF1 NIPAL1 OR8A1 PECAM1 PTGDR SLC10A4 SLC16A12 SNPH VSTM2A WDR36 ZNF485
